Gene lists read by software from the paper's tables and supplementary files (Rummagene). Names were converted to human gene symbols, whatever the organism studied; row order is not kept.

Genes (5): CIB1 DBR1 IFNAR1 IRF9 TLR3
Column: v1.xml-Table_1-Gene_or_protein

Paper: PMC6993897
